Paper: PMC6310944
Gene lists read by software from the paper's tables and supplementary files (Rummagene). Names were converted to human gene symbols, whatever the organism studied; row order is not kept.

Column: 13287_2018_Article_1100.nxml--Target_name
Caption: i-Taq™ DNA Polymerase (iNtRON BIOTECHNOLOGY, Seongnam, South Korea). Primer sequences are shown in Table **1**  Sequences of primers used for PCROCT3/4ReverseSOX2NANOGDPPA5LIN28ALBCYP1A2CYP2D6CYP2E1CYP3A4CYP3A7UGT1A1UGT2B15OATP1B1OATP1B3NTCPMRP2MDR1AHRFXRGRPPARαRXRASHPADORA1ADORA2AADORA2BADORA3CD39CD73GAPDH
Genes (26): ADORA1 ADORA2A ADORA2B ADORA3 AHR ALB CYP1A2 CYP2D6 CYP2E1 CYP3A4 CYP3A7 DPPA5 ENTPD1 GAPDH LIN28A NANOG NR0B2 NR1H4 NT5E RXRA SLC10A1 SLCO1B1 SLCO1B3 SOX2 UGT1A1 UGT2B15
